Paper: PMC11467672
Source: Rummagene, which extracts columns of genes from supplementary tables. Genes are given as human symbols even where the study used another organism, and not in the table's order.

Column: mmc2.xlsx-Sheet1-Unnamed_1
Genes (13): TP53 TSC1 SETD2 ATM DNAH9 MTOR KDM5C MUC16 TTN BAP1 CSMD3 VHL PBRM1

Column: mmc3.xlsx-Sheet1-Unnamed_1
Genes (14): TP53 HMCN1 BAP1 SETD2 PBRM1 DNAH9 KDM5C CSMD3 TTN TSC1 MTOR MUC16 VHL ATM

Column: mmc4.xlsx-Sheet1-Unnamed_1
Genes (23): HNRNPK MYCN HMBOX1 RPA2 PDGFRA RB1 ASF1A NR2C2 EPAS1 ESR1 HIF1A STAT3 GRHL2 TNKS2 ETV1 ZNF827 MXD1 ZNF148 RELA E2F1 UBE2I TAL1 TP73

Column: mmc5.xlsx-Sheet1-Unnamed_1
Genes (25): SP3 DKC1 ETS1 NR2F1 NR2F2 MSH2 PDGFRA RPA1 UBE2D3 STAT5A TFAP2B TERF2 SUMO3 ARID1A HMBOX1 RUNX2 STAT3 ASF1A FANCA MXD1 PPP1R10 PAX8 ZNF148 HNRNPK TNKS

Column: mmc11.xlsx-Sheet1-Unnamed_2
Genes (57): PITX1 TAL1 ERCC4 NEK7 GNL3L E2F1 RTEL1 UBE2I PPP1R10 FOS PINX1 RPA1 AR POLH SP1 ZNF827 DEK HMBOX1 NOS3 TNKS SMC6 EGR1 CTCF ZNF148 RAD50 POT1 MCPH1 BLM SP3 ETS1 FANCD2 NFKB1 HSP90AA1 ARID1A SUMO1 FANCA UBE2D3 DKC1 MSH2 MAZ KLF2 TERT AURKA MZF1 NSMCE2 BMP7 CTNNB1 ESR2 ESR1 RPA2 MYCN PML WT1 MUS81 TERF2 DHX36 RAD51
